Paper: PMC9008234
Source: Rummagene, which extracts columns of genes from supplementary tables. Genes are given as human symbols even where the study used another organism, and not in the table's order.

Column: fpsyg-13-839629.nxml--Items
Caption: (VIF) (Cenfetelli and Bassellier, 2009; Hair et al., 2012). The results (as shown in **Table 3**)  Result of multicollinearity test (VIF)SC1SC2SC3SC4I1I2I3ES1ES2ES3SP1SP2SP3
Genes (7): BRI3, ESS2, GATD3, SP1, SP2, SP3, TECR
